Paper: PMC12554591
Gene lists read by software from the paper's tables and supplementary files (Rummagene). Names were converted to human gene symbols, whatever the organism studied; row order is not kept.

Column: fendo-16-1608846.nxml-Table_1-Unnamed_0
Genes (24): CCL11, CCL19, CCL2, CCL20, CCL5, CCL8, CCR1, CCR2, CCR5, CD163, CD302, CD68, CD86, CLEC7A, CXCL10, CXCL11, CXCL9, IL10, IL13, IL18, IL2, IL6, IL7R, THBD

Column: DataSheet1.pdf-1-Gene
Genes (11): CCL2, CCL5, CCL8, CLEC7A, IL10, IL12A, IL13, IL18, IL2, IL23A, IL6

Column: DataSheet1.pdf-1-Gene_1
Genes (12): CCR1, CCR2, CCR5, CD163, CD302, CD68, CD86, CXCL10, CXCL9, GAPDH, IL7R, THBD
